Gene lists read by software from the paper's tables and supplementary files (Rummagene). Names were converted to human gene symbols, whatever the organism studied; row order is not kept.

Genes (75): ACP3, ACP5, ACP6, ALPP, ANP32B, ATP6V0E1, ATP6V0E2, CDC14A, CHTF18, CIP2A, CTDSP1, DUSP14, DUSP16, DUSP2, DUSP21, DUSP22, DUSP4, DUSP5, DUSP9, ENTPD3, G6PC1, G6PC2, G6PC3, HINT2, ILKAP, MTM1, MTMR12, MTMR14, MTMR6, NAP1L2, NT5C2, NUDT10, NUDT11, NUDT14, OCRL, PALD1, PFKFB1, PHACTR4, PLPP4, PLPPR2, PNKP, PPM1A, PPM1G, PPM1J, PPP1CA, PPP1CC, PPP1R12A, PPP1R14A, PPP1R14B, PPP1R14D, PPP1R16B, PPP1R1A, PPP1R1B, PPP1R3A, PPP1R3F, PPP2R1A, PPP2R3A, PPP2R3B, PPP3CB, PPP3R1, PPP3R2, PPP4R1, PSPH, PTEN, PTPN18, PTPN20, PTPN3, PTPRE, PTPRH, PTPRJ, PTPRN, SGPP1, SGPP2, SSH3, TPTE2
Column: JCB_201304012.nxml--Symbol
Caption: assay in MCF7-EGFP-LC3 breast carcinoma cells. Applying a scoring system and criteria outlined in **Table 1**  Phosphatase genes identified as putative regulators of autophagyScreen 1ACP6PTPRHPPAPDC1AENTPD3G6PC3ACP5DUSP21KIAA1524HINT2PPP1R14APTPN18PTPN3MTMR14LPPR2PIP3APSSH3DUSP16NUDT10NUDT11PPP1CAPPP1R1BPPP1R3FANP32CCHPDUSP9PPM1JPPP1R16BPTPRNCHTF18DUSP4NT5C2PPP1R14BPPP1R1APPP3R1SGPP1ACPPATP6V0E2PTPN20BILKAPPALDPPP3CBPPP3R2PPP2R3BALPPDUSP14DUSP2DUSP22G6PCPHACTR4PPM1APPP1R14DTPTE2ATP6V0ECDC14ANAP1L2OCRLPFKFB1PPP4R1G6PC2NUDT14PNKPScreen 2PPP2R1APPM1GPPP1R12APPP1R3APPP2R3APTPRJMTM1ANP32BDUSP5MTMR6PPP1CCPTPREPTENCTDSP1PSPHSGPP2

Paper: PMC3941044
